Source: Rummagene, which extracts columns of genes from supplementary tables. Genes are given as human symbols even where the study used another organism, and not in the table's order.

Genes (10): CREB1 SIRT3 JUN GSK3B GCLM MXD1 CTNNB1 GRB2 GPX1 MAP3K5
Column: 41598_2024_Article_82470.nxml-Table_1-Dataset_ID

Paper: PMC11680984
